Paper: PMC2653037
Source: Rummagene, which extracts columns of genes from supplementary tables. Genes are given as human symbols even where the study used another organism, and not in the table's order.

Column: 1472-6823-9-8.nxml--Gene
Caption: B, nuclear factor of kappa light polypeptide gene enhancer in B-cells 3 (avian)) and SLC**2**  Effect of rosiglitazone treatment on expression levels (ΔCt) of PPARγ, PPARγ responsive genes and NFκB related genes in type 2 diabetic patients1,2PPARγCD36LPLINFγIL1R1RELBSLC20A1
Genes (5): CD36 IL1R1 LPL RELB SLC20A1
